Paper: PMC10996219 (part 2 of 2)
Gene lists read by software from the paper's tables and supplementary files (Rummagene). Names were converted to human gene symbols, whatever the organism studied; row order is not kept.

Column: 12935_2024_3305_MOESM1_ESM.pdf-35-ACTN4
Genes (45): ADAMTS1, ADIRF, AKAP12, APOL6, ATP2B1, B4GALT1, CAVIN1, CBX6, CD81, CLMP, COL5A1, CRIM1, CRYAB, CTNNB1, CTTN, FAM20C, FAT1, FKBP9, GLIPR2, GNAQ, GREM1, HSPB6, KLF6, LASP1, LBH, LRRC75A, MINDY2, MLXIP, MYLK, NABP1, NFIX, OSR2, PCDH7, PLAC9, RECK, RHOB, SLC38A2, SNTB2, SVEP1, TPM4, TROAP, USP53, VAT1, WFDC1, ZFP36L2

Column: 12935_2024_3305_MOESM1_ESM.pdf-36-TK1_1
Genes (49): ANXA2, ATP5MC1, BIRC5, C1QBP, CDKN3, CENPM, CENPW, CFL1, COX8A, DKK1, DRAP1, ENO1, GGH, H2AZ2, HERC4, HMGA1, HMGB1, HMGN2, HNRNPA1, HNRNPA2B1, HNRNPC, HSPD1, JPT1, LDHA, LMNA, MT1E, MT2A, MYDGF, NHP2, NME1, NUDT1, PCLAF, PGAM1, PKM, PLP2, PPP1R14B, PTTG1, RAN, RANBP1, RPA3, RPL22L1, RRM2, SH3BGRL3, SRM, TNFRSF12A, TPI1, TUBA1B, TYMS, YBX1

Column: 12935_2024_3305_MOESM1_ESM.pdf-37-CDC20
Genes (31): ALYREF, AP2S1, ARPC1A, AURKAIP1, CENPN, CHCHD2, DTYMK, EBNA1BP2, EIF5A, GTF3A, GTF3C6, H2AZ1, HMGN1, HNRNPH3, IL7R, LGALS1, LSM4, MRPL51, MRPL52, NDUFS6, NT5E, PHB1, RPS26, SERBP1, SLC25A5, SLIRP, SNRPB, SNRPE, STMN1, STOML2, UACA

Column: 12935_2024_3305_MOESM1_ESM.pdf-37-CDC20_1
Genes (49): ALYREF, AP2S1, ARPC1A, ATP5MC3, AURKAIP1, CAVIN3, CENPN, CHCHD2, CLIC1, COX20, CYC1, DTYMK, EBNA1BP2, EIF3I, EIF5A, GADD45GIP1, GAPDH, GTF3A, GTF3C6, H2AZ1, HMGN1, HNRNPH3, HNRNPM, IL7R, LGALS1, LSM4, MRPL51, MRPL52, NDUFS6, NPM1, NT5E, PDCD5, PDIA6, PFN1, PHB1, PRELID1, PSMC5, RPS26, SERBP1, SLC25A5, SLIRP, SNRPB, SNRPE, SRSF3, STMN1, STOML2, TMEM14B, TUBA1C, UACA

Column: 12935_2024_3305_MOESM1_ESM.pdf-38-PA2G4
Genes (48): ADRM1, ANXA1, ARF1, ARPC1B, ARPC2, BANF1, BCL7C, BOLA3, CALR, CAV1, CD44, CD59, COTL1, EMC4, EMP3, FABP5, FKBP2, FST, FXYD5, HSP90AB1, HSP90B1, HSPE1, MRPL12, MRPL36, MT1X, ODC1, PARK7, PDAP1, PLIN3, PPIA, PRMT1, PSMA7, PSMB2, PSMB3, PSMB6, PSMB7, PSMD2, RPL8, S100A11, SFRP1, SMS, SNU13, SRP9, SRSF9, TMED9, TOMM22, TXNDC17, UBE2L3

Column: 12935_2024_3305_MOESM1_ESM.pdf-39-DIO2
Genes (28): ATP5MF, CALM3, CCDC85B, CUTA, DDX39A, DHFR, DTD1, H3-3B, HNRNPDL, LSM3, MRPL3, MZT2B, PAICS, PFDN6, PTMS, RAB34, RGS20, RUVBL2, SERPINE1, SNRPA, SNRPA1, SNRPC, SNRPG, SSRP1, TMEM167A, TPM3, TUBB1, UBE2M

Column: 12935_2024_3305_MOESM1_ESM.pdf-39-DIO2_1
Genes (48): ATP5IF1, ATP5MF, BUD23, C12orf75, CALM3, CCDC85B, CCT5, CCT6A, CLTB, CTNNAL1, CUTA, CYCS, DDX39A, DHFR, DTD1, EIF4A1, EIF6, H3-3B, HNRNPD, HNRNPDL, LSM3, MRPL14, MRPL3, MZT2B, NDUFC2, NDUFV2, NOL7, PAICS, PFDN6, PSMB1, PSMD8, PTMS, RAB34, RGS20, RUVBL2, SERPINE1, SLC16A3, SNRPA, SNRPA1, SNRPC, SNRPG, SPCS1, SSRP1, TMEM167A, TPM3, TUBB, TUBB4B, UBE2M

Column: 12935_2024_3305_MOESM1_ESM.pdf-40-C20orf27
Genes (33): ARHGAP18, BAX, CCDC71L, CD320, CNPY2, DUT, ECHS1, EMG1, ERH, HDGF, HMGB3, LRRC59, MBOAT7, MRPL24, MRPS12, MRPS7, NDUFAB1, NDUFB3, OGFRL1, PHF19, POLD2, POLR2E, RHOC, RPL7L1, SDF2L1, SET, SLIT2, SNF8, SNRPD1, SURF4, TIMM17A, TXNL4A, UBE2S

Column: 12935_2024_3305_MOESM1_ESM.pdf-40-C20orf27_1
Genes (49): ALDOA, ARHGAP18, ATP5F1B, BAX, CALM1, CCDC71L, CD320, CNPY2, COPS6, COX7A2, DUT, ECHS1, EMG1, ERH, HDGF, HMGB3, HNRNPA3, LRRC59, MBOAT7, MLF2, MRPL24, MRPL28, MRPS12, MRPS7, NDUFA12, NDUFAB1, NDUFB3, NUCLEOLIN, OGFRL1, PDIA4, PHF19, POLD2, POLR2E, PSMC3, PSME2, RHOC, RPL7L1, SDF2L1, SET, SLIT2, SNF8, SNRPD1, SRGN, SRSF2, SURF4, TECR, TIMM17A, TXNL4A, UBE2S

Column: 12935_2024_3305_MOESM1_ESM.pdf-41-SF3B6
Genes (31): ANP32E, AP1S1, COA4, DAZAP1, EWSR1, GLRX2, GPATCH4, HPRT1, HYI, IMPDH2, LARP6, LSM7, MRPL20, MRPL4, MRPL43, MRPL57, MRPS18C, NDUFAF3, NTMT1, NUTF2, PLAUR, PPP1CA, RPS19BP1, RUVBL1, SIGMAR1, SNRPF, SRSF7, TAGLN2, TOMM40, TRMT112, UBE2I

Column: 12935_2024_3305_MOESM1_ESM.pdf-41-SF3B6_1
Genes (49): ANP32E, AP1S1, AXL, BASP1, CAPN2, CCT7, COA4, DAZAP1, EWSR1, FKBP1A, GLRX, GPATCH4, GSPT1, GSTO1, HPRT1, HSPA5, HYI, IMPDH2, LARP6, LSM7, MANF, MRPL20, MRPL4, MRPL43, MRPL57, MRPS18C, NANS, NDUFAF3, NDUFAF8, NTMT1, NUTF2, PLAUR, PPP1CA, RER1, RPS19BP1, RUVBL1, S100A10, SEC61G, SIGMAR1, SNRPF, SRSF7, SSBP1, TAGLN2, TOMM40, TRMT112, UBE2I, UQCR10, VDAC1, YWHAE

Column: 12935_2024_3305_MOESM1_ESM.pdf-42-PTMA2
Genes (33): ARHGDIA, CCDC124, CISD3, CRELD2, EIF1AX, ENY2, FBL, FUS, GNAI2, GNL3, HNRNPR, LSM5, MAP2K3, MICOS10, MLEC, MRPL17, MRPL23, MRPS34, NDUFB9, NDUFC1, NMT2, NPM3, NT5DC2, PDCD6, PRSS3, PTGES3, RBX1, SFPQ, SKA2, SLC35B1, SSR3, STRAP, SUMO3

Column: 12935_2024_3305_MOESM1_ESM.pdf-42-PTMA
Genes (49): ARHGDIA, CACYBP, CCDC124, CCT2, CISD3, CRELD2, EIF1AX, ENY2, FBL, FUS, GNAI2, GNL3, HNRNPK, HNRNPR, ILF2, KRT18, LACTB, LSM5, MAP2K3, MICOS10, MLEC, MRPL17, MRPL23, MRPS34, NDUFB9, NDUFC1, NMT2, NPM3, NT5DC2, NUDC, PDCD6, PHLDA2, PRSS3, PSMB5, PSMD13, PTGES3, RBX1, SFPQ, SKA2, SLC35B1, SSR3, STRAP, SUMO3, THRAP3, UBB, UFD1, XRCC5, XRCC6, YWHAQ

Column: 12935_2024_3305_MOESM1_ESM.pdf-43-ADIRF2
Genes (32): ANAPC15, BRMS1, CISD1, CLEC11A, COMMD4, DBI, DDX46, EEF1E1, HGF, ILF3, ISOC2, ITGA2, METTL26, MPG, MRPL21, MRPS16, MT-ATP6, NDUFB10, NDUFB6, NDUFS8, RPL26L1, SRA1, STUB1, TCP11, TM4SF1, TMEM106C, TMEM158, TSR3, UBE2J2, UBE2N, VPS25, ZDHHC12

Column: 12935_2024_3305_MOESM1_ESM.pdf-43-ADIRF
Genes (49): ANAPC15, AP2M1, ASPH, BRMS1, CCT4, CISD1, CKAP4, CLEC11A, COMMD4, DBI, DDX46, EBPL, EEF1E1, EID1, HGF, ILF3, ISOC2, ITGA2, MEST, METTL26, MPG, MRPL13, MRPL21, MRPS16, MT-ATP6, NDUFA8, NDUFB10, NDUFB6, NDUFS8, PGK1, POMP, PSMA3, PSMC4, RAC1, RPL26L1, SEC13, SNRNP70, SRA1, STUB1, TCP1, TM4SF1, TMEM106C, TMEM158, TSR3, UBE2J2, UBE2N, VPS25, YWHAB, ZDHHC12

Column: 12935_2024_3305_MOESM1_ESM.pdf-44-KDELR21
Genes (25): ATG101, BDKRB1, BNIP3, CTDNEP1, DCBLD2, DCUN1D5, DEK, GNB2, MCTS1, MRPL22, MRPL40, NELFE, NFIC, NOP16, PFDN2, PIN1, PPP4C, PRR13, RSL1D1, TAF10, TAF9, TIMM10, UBE2E3, UGDH, UQCC2

Column: 12935_2024_3305_MOESM1_ESM.pdf-44-KDELR2
Genes (49): ATG101, ATP5F1C, BDKRB1, BNIP3, CBR1, CCT3, CDC37, CTDNEP1, DCBLD2, DCUN1D5, DEK, GAS6, GNB2, HNRNPU, KRT10, MAP1A, MCTS1, MDH2, MRPL22, MRPL40, MTCH2, NELFE, NFIC, NOP16, PFDN2, PIN1, PLAT, PPP4C, PRDX1, PRDX6, PRR13, PRSS23, PSMA5, PSMC1, PSMD4, RSL1D1, SKP1, SNRPB2, SYNCRIP, TAF10, TAF9, TIMM10, TUFM, UBE2E3, UGDH, UQCC2, VCP, VDAC3, VIM

Column: 12935_2024_3305_MOESM1_ESM.pdf-45-POLR2F
Genes (29): ADI1, ASF1B, BUB1B, CDC25C, CDCA8, CEP55, CKAP2L, CKS1B, DDX21, DEPDC1, DTL, ESCO2, FGF5, GTSE1, ID1, KIF2C, KIFC1, KNL1, NCAPH, NLRP1, NUF2, PHLDA1, PKMYT1, RBMX, RPL39L, S100A16, SGO1, SPC25, TNFRSF11B

Column: 12935_2024_3305_MOESM1_ESM.pdf-45-POLR2F_1
Genes (49): ADI1, ADM, ASF1B, ATP2B1, BRIX1, BUB1B, BZW1, CCND1, CD47, CDC25C, CDCA8, CEBPD, CEP55, CITED2, CKAP2L, CKS1B, DDX21, DEPDC1, DTL, ESCO2, FGF5, GTSE1, ID1, KIF2C, KIFC1, KNL1, LXN, MESD, METRN, NCAPH, NLRP1, NOP56, NQO1, NUF2, PHLDA1, PITX1, PKMYT1, PLAU, PPIB, PRDX2, PTGR1, RBMX, RPL39L, S100A16, SGO1, SPC25, TNFRSF11B, TOP1, TUBB6

Column: 12935_2024_3305_MOESM1_ESM.pdf-46-NEK2
Genes (46): ANLN, AURKB, BUB1, CCNA2, CDC6, CDCA2, CDCA3, CDCA5, CENPA, CENPF, CENPK, CENPU, CLSPN, DLGAP5, E2F1, FAM111B, GINS2, H1-5, HJURP, HMMR, KIF11, KIF14, KIF4A, LMNB1, MAD2L1, MKI67, MND1, MYBL1, MYBL2, NCAPG, ORC6, PBK, PIMREG, PRC1, RACGAP1, RAD51AP1, SACK1D, SHCBP1, SKA1, SKA3, TACC3, TCF19, TRIP13, TTK, UBE2C, ZWINT

Column: 12935_2024_3305_MOESM1_ESM.pdf-46-NEK2_1
Genes (49): ANLN, AURKB, BIRC5, BUB1, CCNA2, CDC20, CDC6, CDCA2, CDCA3, CDCA5, CENPA, CENPF, CENPK, CENPU, CLSPN, DLGAP5, E2F1, FAM111B, GINS2, H1-5, HJURP, HMMR, KIF11, KIF14, KIF4A, LMNB1, MAD2L1, MKI67, MND1, MYBL1, MYBL2, NCAPG, ORC6, PBK, PIMREG, PRC1, RACGAP1, RAD51AP1, RRM2, SACK1D, SHCBP1, SKA1, SKA3, TACC3, TCF19, TRIP13, TTK, UBE2C, ZWINT

Column: 12935_2024_3305_MOESM1_ESM.pdf-47-AURKA
Genes (46): ASPM, ATAD2, ATAD5, BRCA1, BRCA2, C21orf58, CCNB1, CCNB2, CDC45, CDK1, CDT1, CENPE, CHAF1A, CHAF1B, CIP2A, FANCI, FBXO5, FEN1, FOXM1, H1-3, KIF18A, KIF20B, KIF23, MCM5, MCM7, MELK, NCAPG2, NDC80, NUSAP1, PLK1, POC1A, PRR11, PSMC3IP, PSRC1, RAD51, RFC3, RNASEH2A, SGO2, SPC24, SPDL1, TOP2A, TPX2, UBE2T, UHRF1, WDR76, ZWILCH

Column: 12935_2024_3305_MOESM1_ESM.pdf-47-AURKA_1
Genes (49): ARHGAP11A, ASPM, ATAD2, ATAD5, BRCA1, BRCA2, C21orf58, CCNB1, CCNB2, CDC45, CDK1, CDT1, CENPE, CENPM, CHAF1A, CHAF1B, CIP2A, FANCI, FBXO5, FEN1, FOXM1, H1-3, KIF18A, KIF20B, KIF23, MCM5, MCM7, MELK, NCAPG2, NDC80, NUSAP1, PLK1, POC1A, PRR11, PSMC3IP, PSRC1, RAD51, RFC3, RNASEH2A, SGO2, SPC24, SPDL1, TOP2A, TPX2, TROAP, UBE2T, UHRF1, WDR76, ZWILCH

Column: 12935_2024_3305_MOESM1_ESM.pdf-48-MXD3
Genes (35): BARD1, CDCA4, CDCA7, CKAP2, CKS2, DBF4, DHFR, DIAPH3, DNAJC9, DNMT1, DSN1, ECT2, EZH2, FOSL1, GAS2L3, GMNN, H2AX, HAUS8, HMGB2, KNSTRN, LIG1, LRR1, MCM4, MZT1, NR2C2AP, NRGN, NSD2, RFC2, RFWD3, SMC2, SMC4, SYNE2, TEX30, TMPO, VRK1

Column: 12935_2024_3305_MOESM1_ESM.pdf-48-MXD3_1
Genes (48): BARD1, CDCA4, CDCA7, CDKN3, CENPN, CENPW, CKAP2, CKS1B, CKS2, DBF4, DEK, DHFR, DIAPH3, DNAJC9, DNMT1, DSN1, DTYMK, DUT, ECT2, EZH2, FOSL1, GAS2L3, GMNN, H2AX, H2AZ1, HAUS8, HMGB2, KNSTRN, LIG1, LRR1, MCM4, MZT1, NR2C2AP, NRGN, NSD2, PCLAF, RANBP1, RFC2, RFWD3, SMC2, SMC4, SYNE2, TEX30, TK1, TMPO, TYMS, UBE2S, VRK1

Column: 12935_2024_3305_MOESM1_ESM.pdf-49-LMNB2
Genes (28): BCL2L12, C4orf46, C9orf40, CCDC34, CENPH, DYNC2I2, H1-1, H4C3, HELLS, HNRNPAB, MCM3, MIS18A, NCAPD3, NDC1, NUCKS1, NUDT15, PCNA, PGP, POLA2, POLE3, RFC4, RMI2, RPL39L, RRM1, TMEM106C, TNFRSF12A, USP1, YWHAH

Column: 12935_2024_3305_MOESM1_ESM.pdf-49-LMNB2_1
Genes (49): ANP32E, ARHGAP11B, AURKAIP1, BCL2L12, C4orf46, C9orf40, CCDC34, CENPH, CYCS, DYNC2I2, H1-1, H4C3, HELLS, HMGB1, HMGN2, HNRNPAB, JPT1, LSM4, LSM5, MCM3, MIS18A, NCAPD3, NDC1, NUCKS1, NUDT15, ODC1, PA2G4, PCNA, PGP, PHF19, POLA2, POLE3, PRELID1, PTTG1, RAN, RFC4, RMI2, RPL39L, RRM1, SNRPB, SNRPD1, SRSF2, SRSF7, STMN1, TMEM106C, TNFRSF12A, TUBA1B, USP1, YWHAH

Column: 12935_2024_3305_MOESM1_ESM.pdf-50-SIVA1_1
Genes (47): ABHD11, ALYREF, ATP5MC1, CBX1, CBX5, CDKN2C, CDKN2D, CEP78, CSE1L, CTNNAL1, DKK1, DRAP1, EBNA1BP2, FABP5, FUS, GPSM2, H1-4, HNRNPA2B1, HNRNPR, HYLS1, IL7R, KPNB1, LSM3, MIS18BP1, MT2A, NAP1L4, NCAPD2, PAICS, PARP1, PHLDA2, PLAU, POLR1G, POP7, PPP1R14B, RAD21, RHEB, RPA3, SAC3D1, SNRPG, SSRP1, TFAM, TOMM40, TPM3, TRIM59, TUBB4B, TUBB6, UBE2I

Column: 12935_2024_3305_MOESM1_ESM.pdf-51-EIF1AX
Genes (49): ANP32B, ARHGDIA, ARPC2, ATAD3A, BUB3, C12orf75, CALM2, CBFB, CCP110, COTL1, DDX21, EIF5, EZR, FAM111A, FST, H3-3B, HERC4, HIRIP3, HMGB3, HNRNPA3, HNRNPD, HSPE1, IL11, LRRC59, LYAR, NASP, NME1, NTMT1, NUCLEOLIN, NUDT1, NUP62, NXT1, PDCD5, PFN1, POLD3, PSIP1, PTGES3, RTKN2, SDF2L1, SMC1A, SMS, SRM, SRSF3, STIP1, TFDP1, TPI1, TUBA1C, TUBB, UBE2M

Column: 12935_2024_3305_MOESM1_ESM.pdf-52-RPA2_1
Genes (49): ATP2B1, BCL7C, CFL1, CKLF, CLN6, COX8A, DCBLD2, DDX39A, ELOC, EMP2, EMP3, ENO1, ERH, EXOSC8, GMPPB, H2AZ2, HAUS6, HMGA1, HMGN1, HSPD1, ITGB1BP1, KPNA2, LSM2, MAD2L2, MKKS, MRPL17, MT1E, MYDGF, NCAPH2, NHP2, NOLC1, NOP16, PDAP1, PHLDA1, PLP2, PRPS1, REEP4, RNPS1, SAP30, SERPINE1, SET, SLBP, SRRT, SVIP, TCOF1, TIMM10, TIMM17A, TOPBP1, UACA

Column: 12935_2024_3305_MOESM1_ESM.pdf-53-RPA1_1
Genes (49): ADISSP, ANAPC11, ARF6, ARL6IP1, ARPC5L, BOLA3, BTG3, CACYBP, CARHSP1, CAV1, CBX3, CENPV, CMC2, CMSS1, COX20, DCTPP1, DKC1, G3BP1, GAS6, GPATCH4, GRK6, HMGA2, KIF22, MANF, MRPL12, MRPL14, MRPS12, MTDH, NOP56, NT5E, PEG10, PGAM1, PHB1, PIN1, PPIF, RAD23A, RBBP8, RBM8A, RBMX, SERBP1, SMC3, SNRPA1, SPCS3, SRRM1, STUB1, TIMM8A, TMEM14B, TMEM158, TPRKB

Column: 12935_2024_3305_MOESM1_ESM.pdf-54-SMAGP
Genes (26): C11orf24, CFAP20, CORO1C, EIF4E, EMC9, GGCT, GPN3, H2AC20, ICMT, IFRD2, MEA1, MRTO4, PPM1G, PTP4A2, RAB3B, RASSF1, RBM17, RFLNB, RGMB, RNF126, RRP7A, SLC20A1, SLC2A4RG, SUZ12, TUBG1, UAP1

Column: 12935_2024_3305_MOESM1_ESM.pdf-54-SMAGP_1
Genes (49): C11orf24, CALM1, CALM3, CFAP20, CORO1C, DDX46, EIF4E, EIF5A, EMC9, EMG1, FGF5, GGCT, GPN3, GTF3A, H2AC20, HAT1, HNRNPDL, ICMT, IFRD2, KIF5B, LDHA, MEA1, MRPL20, MRPL51, MRTO4, POLD2, POLR2F, PPM1G, PRKDC, PTP4A2, RAB3B, RASSF1, RBM17, RDX, RER1, RFLNB, RGMB, RNF126, RRP7A, SIGMAR1, SKA2, SLC20A1, SLC2A4RG, SNRPE, SRSF9, SUPT16H, SUZ12, TUBG1, UAP1

Column: 12935_2024_3305_MOESM1_ESM.pdf-55-NEDD8
Genes (49): AP2S1, ARF1, ARHGAP18, ARPC1A, ASPH, BAZ1A, CHCHD2, CLIC1, EIF2S1, EXOSC9, GGH, HDGF, HNRNPM, HNRNPUL1, IKBIP, ITGA2, MLF2, MRM2, MRPL42, MRPL57, MSH6, NT5DC2, OGFRL1, POLR2D, POLR3K, PSMC5, PSMD2, RNASEH1, RNF145, RPL22L1, RPS19BP1, SFPQ, SFXN1, SNAPC1, SNRNP40, SNRPF, SNU13, SRP9, SRSF1, SUMO3, THOP1, TMED9, UBE2N, UQCR10, WBP11, WDR5, WDR54, XTBD1, YBX1

Column: 12935_2024_3305_MOESM1_ESM.pdf-56-UQCC21
Genes (26): ANAPC5, CALR3, CCDC137, CCDC14, CEP15, CHAMP1, DDX18, IMP4, MAGOHB, MAPRE1, MRPL11, NF2, PCBP1, PHF5A, PITHD1, PPIH, PPP2CA, PRADC1, PTBP1, RHNO1, SMCHD1, TIMCC, TMEM160, TRA2B, VPS4A, WDR43

Column: 12935_2024_3305_MOESM1_ESM.pdf-56-UQCC2
Genes (49): ADRM1, ANAPC5, BRIX1, CALR, CCDC137, CCDC14, CEP15, CHAMP1, CISD3, CLTB, COX17, DDX18, EIF6, EMC6, GTF3C6, HNRNPH3, HNRNPU, ILF2, IMP4, LSM7, MAGOHB, MAPRE1, MORF4L2, MRPL11, NF2, PCBP1, PFDN2, PHF5A, PITHD1, PKM, PPIH, PPP2CA, PRADC1, PTBP1, RGS20, RHNO1, RPL7L1, SH3BGRL3, SLC16A3, SMCHD1, SMTN, SRGN, STOML2, SYNCRIP, TIMCC, TMEM160, TRA2B, VPS4A, WDR43

Column: 12935_2024_3305_MOESM1_ESM.pdf-57-CCM2
Genes (28): ARHGAP22, ARL4A, ARL6IP6, AXL, C1orf35, CDK4, CENPT, CHCHD3, DERA, DPM2, FUBP1, GAR1, H1-10, MRPL18, NIPA2, PMAIP1, RALBP1, RECQL, SAE1, SELENOK, SPATS2L, SRRM2, SRSF10, UBALD2, UPP1, WBP4, XPO1, ZPR1

Column: 12935_2024_3305_MOESM1_ESM.pdf-57-CCM2_1
Genes (49): ARHGAP22, ARL4A, ARL6IP6, AXL, BANF1, C1QBP, C1orf35, CAV2, CCND1, CDK4, CENPT, CHCHD3, CKAP4, DAZAP1, DBI, DERA, DPM2, EEF1E1, FUBP1, GAR1, GTF2A2, H1-10, ID1, IFT25, ILF3, LOXL2, MRPL18, MRPS34, NDUFS6, NIPA2, NUTF2, PDIA6, PMAIP1, RAB32, RALBP1, RECQL, SAE1, SELENOK, SF3B2, SLIRP, SPATS2L, SRRM2, SRSF10, TOMM22, UBALD2, UPP1, WBP4, XPO1, ZPR1

Column: 12935_2024_3305_MOESM1_ESM.pdf-58-HSP90AA11
Genes (30): ABCE1, APIP, ARPP19, BRD7, CKAP5, EXOSC3, FARSA, LBR, LYPD1, MCMBP, MGLL, MRPL27, MRPL55, MRPS11, MYC, NAA50, PAXX, POLR2H, PSMG3, PTP4A1, RIC8A, RRS1, SLC35B2, SLX9, SMARCA4, SNRNP25, TIMM50, TOMM34, TRIM28, WSB2

Column: 12935_2024_3305_MOESM1_ESM.pdf-58-HSP90AA1
Genes (49): ABCE1, ACTN4, APIP, ARPC5, ARPP19, ATP5MC3, BRD7, CKAP5, CYC1, EXOSC3, FARSA, GADD45GIP1, GNB2, HGF, HYI, KRT10, LBR, LYPD1, MCMBP, MGLL, MRPL27, MRPL55, MRPS11, MYC, NAA50, NUDC, PAXX, PLAUR, POLR2H, PPP1CA, PSMG3, PTMS, PTP4A1, RAB5IF, RBBP7, RIC8A, RPL26L1, RPS26, RRS1, SLC35B2, SLX9, SMARCA4, SNRNP25, TIMM50, TOMM34, TRIM28, VDAC3, WSB2, XRCC5

Column: 12935_2024_3305_MOESM1_ESM.pdf-59-SCML1
Genes (26): AUP1, CISD2, COA1, COMMD7, EIF3J, EIF5A2, HNRNPH1, IMP3, KHDRBS1, KIFC3, LSM6, MED10, PLEKHJ1, PMVK, PRDX3, RALA, RIF1, RNF26, RPP30, SKP2, SPHK1, SZRD1, TXNDC12, UBA2, UQCC3, WNT5B

Column: 12935_2024_3305_MOESM1_ESM.pdf-59-SCML1_1
Genes (49): ACTB, ANXA2, AUP1, CCT5, CCT6A, CD320, CDC37, CISD2, COA1, COA4, COMMD4, COMMD7, DYNLL1, EIF3J, EIF5A2, EWSR1, FBL, FKBP2, HNRNPH1, IMP3, KHDRBS1, KIFC3, LSM6, MED10, MRPL52, MT-ATP6, MT-ND6, MZT2B, NUCB2, PLEKHJ1, PMVK, POLR2E, PRDX3, PSME2, RALA, RIF1, RNF26, RPP30, SNRNP70, SPHK1, SZRD1, TAF9, TAGLN2, TXNDC12, UBA2, UQCC3, VASP, WNT5B, YWHAB

Column: 12935_2024_3305_MOESM1_ESM.pdf-60-PRMT12
Genes (30): FAM107B, LRRFIP2, MAGOH, MCFD2, MRPL37, MRPL41, MTLN, NES, NOC2L, NOP10, NUDCD2, PAK2, PDLIM5, PDXK, PLLP, PNN, POP5, PPP1CC, PRRC2C, PTX3, PXMP2, RANGAP1, RBPJ, SF3B4, SMARCB1, SSNA1, UBE2V2, VMA21, YWHAZ, ZCCHC17

Column: 12935_2024_3305_MOESM1_ESM.pdf-60-PRMT1
Genes (49): BDKRB1, CAVIN1, CCT2, CD59, CDC42EP1, FAM107B, FKBP1A, HNRNPC, HNRNPF, HNRNPK, HSP90B1, LRRFIP2, MAGOH, MAP2K3, MCFD2, MRPL36, MRPL37, MRPL41, MRPS16, MTLN, NDUFAB1, NES, NOC2L, NOP10, NUDCD2, PAK2, PDLIM5, PDXK, PNN, POP5, PPP1CC, PPP4C, PRRC2C, PTMA, PTX3, PXMP2, RANGAP1, RBPJ, S100A11, SELENOS, SF3B4, SMARCB1, SSNA1, TM4SF1, TXNL4A, UBE2V2, VMA21, YWHAZ, ZCCHC17

Column: 12935_2024_3305_MOESM1_ESM.pdf-61-MRPL221
Genes (29): ABCF1, AK2, ARPC4, BDP1, EIF4G2, EIF4H, EMC8, GTPBP4, H1-2, HGS, KATNBL1, KHSRP, KMT5A, LIMA1, PNRC2, POLR2J, RABL6, RFC1, SEM1, SMIM15, SRP19, SUMO2, TMEM167A, TOMM5, TOR1A, UBE2D2, WDR11, YDJC, ZNF511

Column: 12935_2024_3305_MOESM1_ESM.pdf-61-MRPL22
Genes (49): ABCF1, ACTR3, AK2, ARPC4, ATP1B3, BDP1, BUD23, BZW1, DAD1, DNAJC8, EIF4G2, EIF4H, EMC8, F3, GSTO1, GTPBP4, H1-2, HGS, KATNBL1, KHSRP, KMT5A, LIMA1, LMNA, MRPS7, NDUFB3, PARK7, PNRC2, POLR2J, PSMA7, PSMB3, PSMD1, PSMD7, PUF60, RABL6, RAC1, RFC1, RUVBL1, SMIM15, SRP19, SUMO2, TMEM167A, TOMM5, TOR1A, TRAPPC4, UBE2D2, WDR1, XRCC6, YDJC, ZNF511

Column: 12935_2024_3305_MOESM1_ESM.pdf-62-CAPN2
Genes (49): ANXA1, ARGLU1, ARL16, ASNSD1, ATG3, ATP6V0B, BAZ1B, CAPZA1, EIF4EBP1, EIF4G1, ELAVL1, EMC4, EPS8, GADD45A, GNG5, GPRC5A, GSPT1, KXD1, LSM8, MAT2A, MEST, MRPL33, MRPS26, MSN, MT-ND5, NDUFAF8, NDUFC2, NFIC, NOL7, PLIN3, POLE4, POLR2L, PPP1R15A, PSMB2, PSMC3, SEC61G, SFRP1, SPCS2, SURF4, TMEM237, TNFRSF11B, TOP1, TSPAN5, TXNDC17, UBE2J2, UBE2K, UBE2L3, VAPA, ZNRD2

Column: 12935_2024_3305_MOESM1_ESM.pdf-63-CNIH4
Genes (49): AAK1, ANAPC15, CAP1, CCL2, CDC25B, CHLSN, CNN3, COPRS, EIF4A1, EIF4A3, ERGIC2, GLRX3, HNRNPA0, IER3IP1, ISOC2, KDELR2, KRT18, LMO7, MRPL3, MRPL40, MRPS10, MRPS18C, MT-ND2, NANS, NDUFA12, NDUFB6, NDUFC1, PCMT1, PEA15, PFKP, PLAT, PSMB6, PSMD14, PSMD3, PTS, RNF5, RRBP1, RUVBL2, SNRPD3, SSBP1, SSR3, TACC1, THOC7, THRAP3, TIMM8B, TMSB4X, TRIOBP, YWHAQ, ZDHHC12

Column: 12935_2024_3305_MOESM1_ESM.pdf-64-DNAJB11
Genes (46): ABL2, ACTB, ACTN1, ATP5MF, ATP5MK, BAX, BCLAF1, CCDC85B, CCN1, CCT7, CD47, CDC42, CLEC11A, CNN1, CTSC, DHCR24, GSTP1, HDAC2, HES4, HSPA5, HSPA9, ID3, LGALS1, MESD, MGAT2, MPC2, MT1X, NIFK, PIF1, PPIA, PRDX1, PRSS23, PSMD8, RGCC, S100A10, S100A11, SKP1, SLC25A5, SMURF2, SNRPC, SNRPD2, TCP1, TMSB10, TPM2, TSR3, UBB

Column: 12935_2024_3305_MOESM1_ESM.pdf-65-NDUFS5_1
Genes (49): ALDOA, ANXA1, ANXA2, ANXA5, ARF4, ATP5PD, C12orf75, CALM1, CFL1, COTL1, COX6A1, COX7A2, COX7B, COX8A, ENO1, FKBP1A, GAPDH, GSTO1, HINT1, MICOS10, MT2A, MYL12A, MYL12B, MYL9, NDUFA1, NDUFB3, NEDD8, NME1, PBK, PFN1, PGAM1, POLR2L, PRDX1, RHOC, RPL35, S100A10, S100A6, SEC61G, SH3BGRL3, TBCA, TMSB4X, TPI1, TPM3, TXN, UBL5, UQCRQ, VDAC1, YBX1, YWHAQ

Column: 12935_2024_3305_MOESM1_ESM.pdf-66-RANBP1
Genes (49): ACTG1, ARPC4, ATOX1, ATP5IF1, ATP5MC1, BANF1, BIRC5, CAPZB, CHCHD2, CLTB, CMPK1, COX6B1, CSRP1, CYCS, DBI, DYNLRB1, HIGD1A, HSBP1, HSPB1, LSM3, LSM4, MAP1LC3B, MIF, MYL6, NDUFA6, NDUFB6, PARK7, PFDN5, PGK1, PHLDA2, PHPT1, PKM, POMP, PRDX2, PSMA7, RAN, RHOA, RPS26, RPS27L, RRM2, SNRPC, SOD1, SRP9, TAGLN, TK1, TRIP13, TSPO, UBA52, UCHL1

Column: 12935_2024_3305_MOESM1_ESM.pdf-67-TCEB1
Genes (49): AP2M1, AP2S1, ARPC2, ATP5F1B, ATP5F1E, ATP5MG, CAPZA2, CCND1, COX6C, COXFA4, DNAJC8, DRAP1, ECHS1, EIF5A, ESD, FAU, FKBP3, GNG11, LDHB, NDUFA11, NDUFB2, NDUFB8, NDUFS6, NPM1, PCBD1, PDAP1, PFN2, PSMB3, PSMB6, PSMD2, PSMD8, PSME2, RBX1, RNF181, ROMO1, RPL24, RPL31, RPL41, RPS10, RTRAF, SSBP1, TAGLN2, TRAPPC1, TXNDC17, UBE2L3, UQCR10, UQCR11, UQCRH, VBP1

Column: 12935_2024_3305_MOESM1_ESM.pdf-68-MOCS2_1
Genes (48): ACOT7, ACTG2, ADIRF, ATP5PF, CALM3, CDC42, CFL2, CLIC1, COPS6, COX5B, DCTN3, EID1, ELOB, GLO1, GLRX3, GTF2H5, GUK1, HMGA1, HMGN2, HNRNPC, HSP90AB1, HSPD1, IFITM2, LARP6, MEA1, MGST3, MRPL33, NAP1L1, NDUFA2, NDUFB4, NDUFC1, NUCLEOLIN, PCNP, PRDX6, PSMA1, PSMB7, RPA3, RPL27, S100A13, SLIRP, SMS, SNRPF, STMN1, SUB1, TBCB, TMA7, TROAP, VAMP3

Column: 12935_2024_3305_MOESM1_ESM.pdf-69-FAM96B_1
Genes (48): AKR1B1, ANAPC11, ATP5F1C, ATP5ME, ATP6V1E1, CCT7, CDC20, CETN2, COPE, COX20, CUTA, DSTN, DYNLL1, EIF3I, EIF6, ENSA, ETFA, HSPE1, IFI27L2, MDH1, MDH2, MRPL52, NDUFA13, NDUFAB1, NDUFC2, NOP10, NUTF2, PCLAF, PEBP1, PHB1, PSMA4, PSMB5, RPL21, RPL22, RPL37A, RPL38, RPL39, RPLP0, RPS24, SCOC, SCP2, SRP14, TALDO1, TCEAL4, TOMM5, TRAPPC2L, UBE2N, WDR83OS

Column: 12935_2024_3305_MOESM1_ESM.pdf-70-MRPS21_1
Genes (49): ADI1, ANXA6, AP1S1, C1QBP, CACYBP, CCT8, CENPH, CHMP5, COX7C, DAP, DCXR, GSTM3, HNRNPA1, HSP90AA1, IFITM3, MICOS13, NAA38, NDUFB1, PA2G4, PAICS, PDCD5, POLR2E, PRDX3, PSMC3, RBM3, REXO2, RPL14, RPL22L1, RPL23A, RPL36, RPS17, RPSA, RSU1, RTF2, SAP18, SEC61B, SNU13, SNX3, SNX6, STX8, SUMO1, TRMT112, UFD1, UFM1, UQCRB, VDAC2, VPS29, XRCC5, XRCC6

Column: 12935_2024_3305_MOESM1_ESM.pdf-71-RPL17_1
Genes (49): ADK, AK2, APRT, ATP5MC3, ATP5MJ, ATP5PO, BLOC1S1, BZW1, CAVIN3, CDC37, CIB1, CLTA, COX17, COX4I1, COX5A, CYB5B, DAD1, DEF8, DPY30, DYNLT3, EIF1AY, GTF3C6, H2AZ1, ILF2, MGST1, MTCH1, NDUFB7, NHP2, PIN1, PRMT1, PRR13, PSMC4, PSME1, PTTG1, RPL26, RPS21, SDHC, SELENOT, SF3B6, SKA2, SNRPE, SPA17, SRM, TMEM167A, TMEM230, TPM4, UBE2A, UQCC2, YWHAE

Column: 12935_2024_3305_MOESM1_ESM.pdf-72-NDUFAF3
Genes (49): ATP6V1F, BCCIP, CAMTA1, CDKN3, CEBPZOS, CISD1, COMMD4, CSTB, DECR1, DMAC1, DTD1, ENY2, ETHE1, FARSB, FKBP8, GDI2, GET3, H2AJ, HMGB1, HPRT1, IL33, LMNA, LSM5, MCTS1, MORF4L1, MRPL24, NAA10, NDUFAF8, NDUFB11, NDUFB9, NSA2, NUCB2, OAZ1, OST4, PEA15, PFDN1, PLIN3, PPDPF, PSMA3, PSMC1, PSMC5, PTMS, RALB, RNF7, RTL8C, SBDS, TSLIG1, TYMS, VDAC3

Column: 12935_2024_3305_MOESM1_ESM.pdf-73-CD59
Genes (49): ADISSP, AK1, ANAPC13, ATP5F1D, CCT2, CCT5, CKS1B, CNN1, CSNK2B, DDA1, DDT, ERH, FABP4, FXYD5, GADD45GIP1, GHITM, HSPB6, IDH3G, LAMTOR2, LAMTOR5, LDHA, MRPL40, MRPS10, NDUFA10, NDUFA12, NDUFA3, NDUFA8, NDUFS8, NFU1, PDZD11, PFDN2, POLR2F, POLR2I, PRDX5, PSMB1, PSMD4, RAB11A, RPL26L1, SH3BGRL, SMDT1, SSB, ST13, SUCLG1, SUMO3, TAX1BP3, TCP1, TFPI2, UFC1, VTI1B

Column: 12935_2024_3305_MOESM1_ESM.pdf-74-TPMT_1
Genes (49): ACADVL, ACP1, ANXA7, ARF1, ARPC1B, ARPC3, CAPG, CCDC124, CCND2, CCT3, CHCHD10, COMMD1, COPS8, DNAJC15, EMP3, FKBP2, H2AZ2, HMGB3, HNRNPA2B1, MAPRE1, METAP2, METTL26, MPC2, MRPL13, MRPL42, MRPL47, NANS, NDUFS4, POLE4, PSIP1, RAB13, RAB3B, RAB5C, RNASEH2A, RPL36A, SDCBP, SEC13, SMIM30, SNRPD3, TIMP1, TMEM256, TPD52L2, TSR2, TTC1, TUBA1B, TUBB, XTBD1, ZNHIT1, ZWINT

Column: 12935_2024_3305_MOESM1_ESM.pdf-75-OSTF1_1
Genes (37): ANAPC15, ARHGDIA, ARL3, BOLA3, CAPZA1, CAV1, CCT4, CENPW, CINP, CLIC4, CNIH1, DUT, EEF1E1, FDPS, GLTP, IFT25, KXD1, MRPS33, MT1E, MVP, NCBP2, NDUFA9, NDUFB5, NUCKS1, NUDT1, OCIAD2, PABPC4, PET100, PLP2, PSMB2, PTGES3, PTS, SAE1, SPCS1, STRAP, TIMM13, TXN2
